Paper: PMC8530979
Gene lists read by software from the paper's tables and supplementary files (Rummagene). Names were converted to human gene symbols, whatever the organism studied; row order is not kept.

Column: CPT-110-1368-s006.docx-0-Gene
Caption: involved in histamine degradation 27 were associated with CBD response (Figure 1a ; Table **S3**)  Table S3  Click here for additional data file
Genes (32): CYP2E1 SLC28A3 NR1I2 CHST11 CYP1A2 CYP4Z1 ABCC4 GSTP1 CHST13 GSTM5 PPARD ADH4 RALBP1 FMO4 PPARG SULT1A2 CYP4B1 UGT2B4 DPYD FMO2 SLCO3A1 CYP2D6 AOX1 SLC15A1 SLC7A7 SLC22A5 CYP2F1 SLCO4A1 SLC22A11 ABCC5 CYP17A1 ABCG1

Column: CPT-110-1368-s004.docx-0-Gene
Caption: After adjustment for treatment group, sex, race, and weight (Figure 1d ; Table **S7**)  Table S7  Click here for additional data file
Genes (22): GSTM2 SLC22A11 SLC22A5 CYP2C19 CYP2F1 ADH1A SLCO3A1 SLC28A2 UGT2A1 CYP39A1 CBR1 SLC22A2 ABCC5 QPRT APOA2 ADH1C SLC22A4 SULT1C2 CYP2D6 CYP1B1 SULT1B1 CYP2C9

Column: CPT-110-1368-s005.docx-0-Gene
Caption: for treatment group, sex, race, CBD dose, clobazam, and rufinamide (Figure 1c ; Table **S6**)  Table S6  Click here for additional data file
Genes (39): CHST1 CYP2C19 FMO2 SLC25A27 ABCB11 CYP4F11 CYP8B1 SLCO4A1 ABCB4 GSTM5 SLC22A4 ADH6 NQO1 ABCG1 GSTM3 AKAP9 ADH1A TPMT PPARD ABCC8 CYP51A1 SLC28A1 SLC19A1 NAT2 FMO1 UGT1A3 CYP4F3 ALDH3A1 ALDH1A1 ABCC5 VKORC1 UGT1A6 CYP2C9 ABCB1 UGT1A5 SLC22A5 CYP4F2 FMO3 UGT1A1
